Paper: PMC11944514
Gene lists read by software from the paper's tables and supplementary files (Rummagene). Names were converted to human gene symbols, whatever the organism studied; row order is not kept.

Column: pharmaceuticals-18-00283.nxml-Table_1-Compound
Genes (6): C2, C3, C4A, C5, C6, C7
